Paper: PMC10131510
Source: Rummagene, which extracts columns of genes from supplementary tables. Genes are given as human symbols even where the study used another organism, and not in the table's order.

Column: 40291_2023_651_MOESM1_ESM.xlsx-Suppl_Table_2-Unnamed_4
Caption: Supplementary file1 (XLSX 70 KB)
Genes (42): AKT3 ARID2 ASXL3 ATR BRAF CACNG3 CDKN2A CNOT9 CTNNB1 DPH3 EGFR ENAM EPHA6 EPHB6 ERBB4 EZH2 FBXW7 GNA11 GNAQ GRM3 IDH1 ISX KIT KRAS MAP2K1 NF1 NRAS PIK3CA PPP6C PTEN PTK2B RAC1 RB1 RPS27 SDHD SF3B1 SPATS1 TERT TP53 TRRAP VHL WHR1
